Source: Rummagene, which extracts columns of genes from supplementary tables. Genes are given as human symbols even where the study used another organism, and not in the table's order.

Genes (5): GDF9 MMP9 BMP4 TIMP2 MMP2
Column: fvets-09-1051433.nxml--Unnamed_0
Caption: Trizol reagent (Invivogen, Shanghai, China) following the manufacturer's protocol (13). Relative mRNA expression levels (**Table 1**)  Primer information and product size for qRT-PCRIL-1βBMP4GDF9MMP2MMP9TIMP2PRαβ-ACTIN

Paper: PMC9997723
